Paper: PMC9576427
Source: Rummagene, which extracts columns of genes from supplementary tables. Genes are given as human symbols even where the study used another organism, and not in the table's order.

Column: DM2022-5081413.nxml--Description
Caption: we analyzed clinical information and gene expression profile from TCGA-BLCA project. As presented in **Table 1**  Correlation analysis between GXYLT2 and relate genes and markers of immune cells in TIMERCorCD8+ T cellCD8BT cell (general)CD3ECD2B cellCD79AMonocyteCD115 (CSF1R)TAMCD68IL10M1 macrophageIRF5COX2 (PTGS2)M2 macrophageVSIG4MS4A4ANeutrophilsCD11b (ITGAM)CCR7Natural killer cellKIR2DL3KIR2DL4KIR3DL1KIR3DL2KIR3DL3KIR2DS4Dendritic cellHLA-DQB1HLA-DRAHLA-DPA1BDCA-1 (CD1C)BDCA-4 (NRP1)CD11c (ITGAX)Th1STAT4STAT1IFN-γ (IFNG)TNF-α (TNF)Th2STAT6STAT5AIL13TfhIL21Th17IL17ATregCCR8STAT5BTGFβ (TGFB1)T cell exhaustionCTLA4LAG3TIM-3 (HAVCR2)GZMB
Genes (32): CCR7, CCR8, CD2, CD3E, CD68, CD79A, CD8B, CTLA4, GZMB, HLA-DPA1, HLA-DQB1, HLA-DRA, IL10, IL13, IL17A, IL21, IRF5, KIR2DL3, KIR2DL4, KIR2DS4, KIR3DL1, KIR3DL2, KIR3DL3, LAG3, MS4A4A, STAT1, STAT4, STAT5A, STAT5B, STAT6, STIM1, VSIG4
